Paper: PMC11503545
Gene lists read by software from the paper's tables and supplementary files (Rummagene). Names were converted to human gene symbols, whatever the organism studied; row order is not kept.

Column: fpls-15-1467236.nxml-Table_1-Name
Genes (12): BUB3 CENPC CENPO CENPX INCENP KNL1 MIS12 MIS18BP1 NDC80 NUF2 SPC24 SPC25
